Paper: PMC5981216
Source: Rummagene, which extracts columns of genes from supplementary tables. Genes are given as human symbols even where the study used another organism, and not in the table's order.

Column: 41467_2018_4600_MOESM4_ESM.docx-0-Gene_symbol
Caption: We previously published a list of differentially expressed genes following ADAR**1**  Supplementary Data 1
Genes (99): ABCB4 ABLIM1 ADCYAP1 ADM ALCAM AMOT ANXA1 ATP2B4 BSG CASP1 CAST CCL18 CD44 CD74 CTLA4 CTNND2 CTSK CXCL1 CXCL8 CYSLTR2 DKK3 DPP4 EPHA4 EPHB1 EPHB4 F2R FHL2 FOXD1 GEM GLI3 GNAO1 HBEGF HIPK2 HMGCR HOXA7 HTATIP2 IGF1R IGF2BP1 IGFBP2 IL6R ITGA3 ITGB3 JAG1 KDR KIF5C KIT L1CAM LAMB3 LDLR LIFR LUM MAP1B MET MGLL MME MMP8 MTSS1 MYO5B NCAM1 NFATC2 NR4A2 NRCAM NT5E NTS ODC1 PAEP PALLD PAX6 PDE4B PLAT PREX1 PRKAR1A PTGS2 PTPRU RGS1 RLN2 ROCK1 ROCK2 S100B SEMA3B SEMA3C SEMA5A SEMA6D SERPINA3 SERPINF1 SNAI2 SOCS3 SPP1 ST8SIA1 STARD13 STK11 TFPI2 THBS1 TIAM1 TNFRSF21 TPR TRIB1 VAV2 WASF1
